Paper: PMC8864237
Gene lists read by software from the paper's tables and supplementary files (Rummagene). Names were converted to human gene symbols, whatever the organism studied; row order is not kept.

Column: DataSheet_1.docx-1-Table_S2_Scoring_of_E3_ubiquitin_ligases_possibly_involved_in_the_ubiquitination_of_each_ATGs_1
Caption: replacing the wild-type (WT) CSP with a pexel I-II mutant CSP using CRISPR-Cas9 technology (**Supplementary Figures S1A**)  Click here for additional data file
Genes (54): ASB2, ATG16L1, ATG3, ATG5, ATG7, BAZ1B, BMI1, BRCA1, CBL, CBLC, CBX8, EP300, ERCC8, FANCL, FBXO3, FBXO31, FZR1, GNB1, KLHL3, MALT1, MAP1LC3A, MARCHF9, MDM2, MIB1, MKRN1, MYLIP, NEDD4, NEDD4L, PAFAH1B1, PCGF2, PDLIM2, PHIP, PHRF1, PJA1, PML, PRKN, RASD2, RNF216, SKP2, SMURF1, SMURF2, STUB1, SYVN1, TRAF6, TRIM2, TRIM25, TRIM33, TTC3, UBE3C, UBE4A, UBE4B, WWP1, ZBTB16, ZEB2

Column: DataSheet_1.docx-1-Table_S2_Scoring_of_E3_ubiquitin_ligases_possibly_involved_in_the_ubiquitination_of_each_ATGs_3
Caption: replacing the wild-type (WT) CSP with a pexel I-II mutant CSP using CRISPR-Cas9 technology (**Supplementary Figures S1A**)  Click here for additional data file
Genes (5): ATG3, ATG5, ATG7, MAP1LC3A, MAP1LC3B
